Paper: PMC12501932 (part 5 of 5)
Source: Rummagene, which extracts columns of genes from supplementary tables. Genes are given as human symbols even where the study used another organism, and not in the table's order.

Column: pr5c00400_si_003.xlsx-comb_MRC5-Unnamed_3
Genes (40): CTSD, PKM, COL6A1, COL5A1, COL6A3, ANXA11, DCN, LAMB1, CSPG4, COL18A1, BCAM, ANXA1, IGFBP7, COL3A1, PXDN, ANXA4, ANXA5, HSP90AA1, ANXA2, CTSZ, SERPINH1, S100A6, LGALS1, ICAM1, ECM1, COL1A1, COL12A1, COL1A2, CALR, COL6A2, TNC, SFRP1, SPARC, HNRNPM, MFGE8, ANXA6, LGALS3, PCOLCE, F3, S100A10

Column: pr5c00400_si_003.xlsx-comb_MRC5-Unnamed_4
Genes (9): SYNCRIP, IGF2BP1, IGF2BP2, DHX9, PABPC1, IGF2BP3, CSDE1, HNRNPU, HNRNPD

Column: pr5c00400_si_003.xlsx-comb_MRC5-Unnamed_5
Genes (339): MMP14, SRSF1, LIMS1, QRICH1, STRAP, PCBP1, PABPC3, ALYREF, IGF2BP1, TXLNA, RPL6, ANXA4, CDC5L, UBC, EHD2, RPS15A, PABPN1, CLIC4, APEX1, RPS18, RPL10A, ZNF207, RPL8, YTHDF2, GTF2I, GNA13, PELP1, HDAC1, MYO18A, GNA11, S100A6, HYPK, PELO, GRSF1, RPL4, VAPB, YBX3, NAA15, PSMB7, RPL11, SRSF3, CPNE3, LARP1, SPARC, HINT1, EIF4A3, FLNB, USP10, NAA25, TUBA1B, RBM8A, APOBEC3C, GNB2, CSE1L, ADAR, DYNC1I2, HMGN2, KHSRP, CDC42, IGF2BP3, SMU1, SH3BGRL3, NUFIP2, CAP1, HMGB3, RPL21, RPL23A, BASP1, MTX2, RPL38, RNPS1, CAPRIN1, EDF1, RPL14, UCHL1, DDRGK1, ARF6, RPL37A, RAB35, RPL29, RPL27A, EMC2, CYB5R3, YWHAZ, RBPJ, G3BP1, RPL13A, ARF5, SAFB2, EEF1G, RPL7, RP2, ITGB1, ADAM10, TUBA1A, CAPN5, HNRNPL, PPIB, DHX9, CNBP, PHB2, PRKCA, JUP, KIF2A, EEF1B2, SNAP23, YTHDF3, SETD3, EMC8, UFL1, PSMB2, NASP, EWSR1, EIF2S2, HSPA8, RAC1, UBAP2L, RPS2, RPL12, SQSTM1, FUBP3, GBE1, GAS6, HCFC1, ANXA6, CCAR2, FARSB, RPS3, RPLP2, ARF4, THOC1, PUM2, RPL9, RPLP1, PABPC4, DHX36, DBN1, RPLP0, PC, NOP56, TSLIG3B, RPL24, NPM1, GNAI2, LRRC59, ERCC2, NPEPPS, FSCN1, CPNE7, CLIC1, EEF2, SMURF2, CENPF, NACA, NMT1, TAF15, HABP4, DLG1, EIF2AK2, ENO1, RPS12, PKM, UBA52, PRDX1, DNAJC2, RPS21, RPL30, RPL27, RPS11, TAGLN, EEFSEC, PA2G4, SRP14, GTPBP4, MYH9, EIF2S3, IK, AGFG1, YWHAE, FXR2, RAP1A, HSPD1, MARCKSL1, RPL23, RPS15, HNRNPA2B1, RPL7A, GNAQ, HDLBP, RPS10, STAU1, FUBP1, MARCKS, GLRX3, PLEC, RPS20, KPNB1, VIM, G3BP2, RBM42, HNRNPK, IGF2BP2, SMAD4, RBM3, DNAJC17, ACTN4, RPS9, EIF2A, SUN1, FLNC, RPS17, CFL1, ELAVL1, RAN, AHNAK2, EZR, FUS, KHDRBS1, PRDX3, MTDH, RPS5, ACTN1, RPL19, TDP1, NAP1L1, FOXK1, COL1A1, SPTBN1, TPR, MSN, ANXA11, RPS3A, S100A10, RPL17, UBA1, DDX1, PPIA, RPS23, GNAI3, TPT1, RPL18, HNRNPA1, RPS16, DRG1, SDCBP, MYLK, BAG6, EIF3A, SPATS2L, NDUFA13, RPS14, RPS28, PDCD6, TXNL1, CTNNB1, CAST, LIN7C, RPSA, EIF5A, RPL5, HNRNPAB, RAB5A, TRIM25, GAPDH, PUM1, EIF4A1, ZYX, SBDS, VCP, S100A11, CPSF6, RPS6, UPF1, EHD1, TUBA1C, RPL18A, AHNAK, SRPK1, HSP90AA1, EEF1A1, TUBA3E, LGALS1, ANXA5, HSPA5, ANXA2, PRPF19, AIFM1, MVP, LGALS3, RPS24, FABP5, ANXA1, RPS7, PFN1, MAP1A, SERBP1, NES, METAP2, MDH2, RECQL, RPL15, BTF3, EIF3E, RPL22, RPS25, NUMBL, FARSA, FLNA, SPATS2, FNDC3A, GNAI1, CEMIP, CIRBP, RPL3, RPS8, TUBB, STEAP3, RPL13, PSMB6, PRKRA, PABPC1, RBM25, PPP1R7, CALR, RBM22, GNB1, UBB, PCBP2, RPL36, RFTN1, RPS27A, UTRN, RTCB, RAB3B, TP53BP1, RPS19, TNPO1, ILF3, RAVER1

Column: pr5c00400_si_003.xlsx-comb_MRC5-Unnamed_6
Genes (36): YTHDF3, LARP4B, YTHDF2, VCP, TRIM25, ELAVL1, NUFIP2, HNRNPK, CAPRIN1, DHX36, FXR2, EIF2S1, TARDBP, PABPC3, PABPC4, GIGYF2, CSDE1, LARP1, ATXN2L, UBAP2L, CIRBP, PUM1, G3BP2, IGF2BP2, STAU1, G3BP1, MOV10, PABPC1, EIF3B, HABP4, IGF2BP1, PUM2, KPNB1, STAU2, DDX1, IGF2BP3

Column: pr5c00400_si_003.xlsx-comb_MRC5-Unnamed_7
Genes (66): RPS19, RPS9, RPL15, RPS12, RPL7, RPS6, RPL3, DRG1, RPL4, RPL9, RPL10, RPL22, RPL11, RPL8, RPS23, RPL6, UBA52, RPS2, RPS14, RPS3A, RPL10A, RPS15, RPS28, RPLP1, RPS20, RPS4X, RPL12, RPS17, RPLP0, RPL37A, RPS5, RPL13A, RPS15A, RPL13, RPS8, RPS18, RPS25, RPL7A, RPL21, RPL22L1, RPL38, RPL23A, RPL27, ZC3H15, RPS3, RPS27A, RPL18, RPL36, RPLP2, RPL23, RPL27A, RPL18A, RPL17, RPSA, RPS21, RPS24, RPL14, RPL30, RPL29, RPS10, RPS11, RPL19, RPS16, RPL5, RPS7, RPL24

Column: pr5c00400_si_003.xlsx-comb_MRC5-Unnamed_8
Genes (38): RPL22, RPL30, RPL5, RPL14, RPL7, RPLP0, RPLP2, RPL7A, RPL3, RPL37A, RSL1D1, UBA52, RPL10A, RPL29, RPL24, RPL10, RPL15, RPL4, RPLP1, RPL13A, RPL23A, RPL12, RPL6, RPL13, RPL27A, RPL21, RPL8, RPL17, RPL9, RPL23, RPL38, RPL36, RPL10L, RPL18A, RPL27, RPL18, RPL11, RPL19

Column: pr5c00400_si_003.xlsx-comb_MRC5-Unnamed_9
Genes (64): RPL10, ASCC3, RPLP0, RPL3, RPL9, RPS3, RPS10, RPS15A, RPL5, RPS4X, RPS6, RPL10A, RPL18, RPL27, RPS17, RPL7, RPL22, RPS27A, RPL6, RPL19, RPL21, RPS3A, RPS14, EEF1A1, RPS15, RPL29, RPL24, RPL14, RPS24, RPL23, RPL8, RPS8, RPS20, RPL37A, PELO, RPL13A, RPS11, RPS23, RPS18, RPS19, RPL30, RPL18A, RPL7A, RPS21, RPL15, RPS25, RPSA, RPLP1, UBA52, RPL4, RPL12, RPL17, RPL23A, RPS2, RPL27A, RPS9, RPL13, RPS16, RPS5, RPL38, RPL11, RPL36, RPS12, RPS7

Column: pr5c00400_si_003.xlsx-comb_MRC5-Unnamed_10
Genes (32): UBA52, RPS2, RPS7, RPS19, RPS27A, RPS3, RPS8, RPS4X, RPS17, RPS15, RPS4Y1, RPS28, DHX29, RPS24, RPS3A, EIF2A, RPS23, RPSA, RPS27L, RPS9, RPS14, RPS5, RPS20, RPS15A, RPS6, RPS16, RPS10, RPS25, RPS21, RPS18, RPS11, RPS12

Column: pr5c00400_si_003.xlsx-comb_MRC5-Unnamed_11
Genes (23): RFTN1, ILF3, ELAVL1, EIF2AK2, ADAR, CLTC, EIF4A1, VIM, TUBA1B, ACTN1, MTDH, STAU2, HNRNPU, HSPD1, DDX1, DDX21, PRKRA, STAU1, SLC3A2, MSN, DHX9, DHX36, DHX15

Column: pr5c00400_si_003.xlsx-comb_MRC5-Unnamed_12
Genes (110): VAPB, RAB1A, RTN3, VAPA, TMED10, CNPY2, PDIA5, VCP, CYB5R3, LRRC59, PPIB, SEC63, TRAM1, KTN1, RRBP1, SSR4, PGRMC2, RPL18, DPM1, ATP1A1, CANX, RPN1, RPN2, P4HA2, HNRNPR, PRKCA, PDCD6, ELAVL1, EMC2, DDRGK1, PXDN, DDOST, ATP2A2, SPCS3, CKAP4, RPLP0, SQSTM1, TMED2, SSR1, NPLOC4, TMEM214, RPS3A, RPS23, CCDC134, RPL24, CALU, EEF1G, TMTC3, GIGYF2, TMED9, HSPA5, CCDC47, DHCR7, MTDH, SRPK1, CNBP, CTSZ, P4HB, STAU1, STOM, MGST3, RPS8, RCN1, RPL10L, PRKCSH, PIEZO1, APEX1, ITGA5, RPS6, SSR3, PGRMC1, RPL13, FKBP9, P4HA1, RTN4, MLEC, CEMIP, SURF4, RRAS2, HMGB1, EMC8, RCN3, HMOX1, SERPINH1, ASPH, ESYT1, ACAT1, STAU2, EEF1B2, MGST1, RPS24, DLG1, RPS3, CALR, PDIA3, SGPL1, RPL10, UBA52, SYNCRIP, CAV1, TBL2, IKBIP, CLIC1, UFL1, RPL5, TMED4, RPL27A, CAST, RPL21, MOGS

Column: pr5c00400_si_003.xlsx-comb_MRC5-Unnamed_13
Genes (37): CTSZ, ADAM10, COL1A2, CANX, P4HA2, COL6A1, IGFBP5, PRKCSH, COL3A1, MFGE8, LAMB1, RCN3, COL18A1, TMEM43, COL6A3, HSPA5, LGALS1, COL6A2, P4HA1, IGFBP7, GAS6, CALU, COL1A1, COL12A1, SERPINH1, PDIA5, MIA3, RCN1, TNC, PDIA3, CKAP4, KTN1, CALR, P4HB, GPX8, COL5A1, PPIB

Column: pr5c00400_si_003.xlsx-comb_MRC5-Unnamed_14
Genes (97): SAR1B, EIF5AL1, GNAI3, CANX, CAV1, STT3A, ATP2A2, EMC1, MGST1, FADS1, GORASP2, EMC2, RHOA, RPS27A, HSPA5, DHCR7, DPM1, ASPH, MGST3, EIF5A2, TMEM214, TBL2, RPN1, UCHL1, PDCD6, RTN4, RTN3, NOMO1, DLG1, GGCX, SSR3, TRAM1, VAPB, SGPL1, DDOST, RAB2A, MLEC, BSG, TMED4, RAC2, FADS2, MIA3, KTN1, DAD1, CDC42, SSR1, SPCS3, CALU, VCP, EIF5A, MMGT1, ARL6IP5, RAB1B, EMC3, UBB, RHOC, HMOX1, CCDC47, VAPA, RAC1, RPN2, NOMO3, ESYT1, TMED10, MTDH, PTDSS1, UBA52, SEC22B, OSTC, SURF4, IKBIP, SPCS2, NCLN, PIEZO1, SDCBP, LMAN2, CYB5R3, PDIA5, CLPTM1L, RRBP1, PIGK, RTCB, SEC61A1, SEC11A, RHOG, MOGS, NOMO2, LRRC59, UBC, CKAP4, TMEM43, TMED9, TMED2, CALR, ATP13A1, UFL1, DDRGK1

Column: pr5c00400_si_003.xlsx-comb_MRC5-Unnamed_15
Genes (269): EIF3I, ARF4, LRRC57, CKAP4, PDIA3, RP2, SLC12A2, DHX36, TUBA1A, CTSD, EHD1, RPS14, COL18A1, PSMC6, RPS4X, HSPD1, SLC3A2, P4HB, RAC1, MOGS, LGALS1, TLN1, RFTN1, GAPDH, RPS2, RAN, TUBB, VCP, RAB34, ARF5, RPL14, NUCLEOLIN, CHID1, UBA52, DNAJC13, CDC42, S100A10, ANXA6, RAP1B, MFGE8, RPLP2, STOM, SPTAN1, YES1, RPL37A, RPS8, ATP1B3, CALR, LAMTOR1, LMAN2, SH3BGRL3, FABP5, HINT1, MYH9, GNG12, CSE1L, HNRNPK, EIF4A1, HSPA5, RPS3A, CTSZ, STAU1, RAC2, PA2G4, ALDH1L2, ATIC, HSP90AA1, RPS20, RPL5, RHOJ, HSPA8, RPL24, RPL23, YWHAZ, RPS19, PPP1R7, COL6A1, FSCN1, ATP1A1, BASP1, RPL27, SPTBN1, TPT1, RHOC, EIF2S3, PPIB, RAP1A, GLG1, EEF1A1, PABPC3, GNAS, ACTN3, FLNA, RAB7A, RAB3B, VTA1, COL6A3, RAB1B, ANXA5, RALA, VDAC1, EHD2, EIF3B, RPS16, RBMX, COL12A1, PRDX1, RPL4, EIF3E, SLC2A1, ENDOD1, ARF6, CPNE3, GBE1, GNA11, RAB1A, RPS27A, TNPO1, SCRIB, ABCC1, TMED9, ALDOA, ECM1, PCBP1, SFRP1, RPS9, UBA1, GNB1, CD44, RRAS, UTRN, PFN1, ANXA2, S100A6, RPL23A, CCT5, RAB2A, ANXA4, DPP4, RAB14, DSG2, ACTN4, EIF2S1, PABPC1, SND1, CHMP1A, SDCBP, RPL3, PXDN, ANXA11, PSMB6, CAPN5, KPNB1, MDH2, RPL10A, CAPNS1, NPEPPS, PKM, SNAP23, LAMB1, HNRNPM, RPL11, GNAI1, SAMM50, MSN, MYL6, SLC1A5, RAB5C, PSMB2, EPB41L2, UBB, ACTN1, SERBP1, MYOF, HNRNPA2B1, RPS11, ATP6V1B2, IGFBP7, ENO1, PGK1, BAG6, AHNAK, RPL12, RPS25, SAFB2, CANX, TBC1D10A, RPS3, PPIA, S100A11, RHOA, RPS18, EEF2, PLEC, CPNE7, ITGB1, EZR, HNRNPL, CCT2, PCOLCE, GNAL, HNRNPA1, CSPG4, RDX, GNB2, EIF3H, VDAC3, SSR4, WDR1, HNRNPC, MARCKS, ALYREF, RPS28, CFL1, CLTCL1, RHOQ, ANXA1, DLG1, ARPC1B, COL6A2, CLTC, CLIC1, BCAM, TCP1, RAB5A, EEF1G, LGALS3, GNAI2, RPLP0, SLC25A3, NUMA1, FLNB, RPL22, CAP1, CLIC4, UBC, CTNNB1, VIM, ADAM10, MVP, RPSA, RPL30, RPS15A, BSG, THRAP3, PCBP2, YWHAE, RPS5, ICAM1, PTBP1, SQSTM1, PDCD6, GNS, GNAI3, VAMP5, MARCKSL1, ACAT1, RHOG, COL1A2, FAS, CHMP2A, MTHFD1, GNAQ, GAS6, RRAS2, TM9SF2, JUP, GNA13, PRKCA

Column: pr5c00400_si_003.xlsx-comb_MRC5-Unnamed_16
Genes (80): EEF1A1, COL18A1, IGFBP5, LAMB1, PA2G4, IGFBP7, HSPA8, HMGB1, BCAM, COL5A1, CALR, CDCP1, FLNA, PGRMC1, SRP14, PPIA, HSP90AA1, ENDOD1, CTSD, COL1A1, WDR1, VCP, S100A6, SDCBP, ANXA2, MFGE8, MCAM, CNN2, JUP, COL1A2, CCDC134, CHID1, CCT2, TUBB, PSMB7, CAP1, DCN, CYB5R3, S100A10, S100A11, ALDOA, COL3A1, TXLNA, ACTN4, TNC, KPNB1, FABP5, SFRP1, DPP4, GNS, PXDN, PKM, PSMD14, SPTAN1, ANXA1, EEF2, CSPG4, XRCC5, COL6A1, ILF3, COL12A1, LGALS1, COL6A3, P4HB, LGALS3, TLN1, HABP4, HNRNPC, SPARC, PDAP1, ANXA5, CALU, ACTN1, GAS6, CEMIP, COL6A2, ECM1, CTSZ, PCOLCE, MVP

Column: pr5c00400_si_003.xlsx-comb_MRC5-Unnamed_17
Genes (70): PPIA, RTN3, COL18A1, UBC, COL1A2, SERPINH1, RDX, IGFBP7, SPARC, NCOA5, COL12A1, MMP14, RPS27A, HSPA8, COL6A3, ECM1, COL5A1, CFL1, F3, MOV10, ALDOA, LGALS1, MSN, S100A11, TNC, STOM, CHID1, UBA52, SFRP1, LAMB1, LGALS3, PXDN, UBB, S100A10, HMOX1, SDCBP, COL6A2, IGFBP5, GAS6, MCAM, ACTN1, HSPD1, ACTN4, EIF2A, PGK1, YWHAZ, EEF1A1, ANXA1, SMARCA4, CTSZ, TPT1, PCOLCE, LMAN2, MFGE8, ENO1, DCN, RBMX, HMGN2, ANXA2, CALR, COL1A1, COL3A1, CTSD, PRDX1, ICAM1, GNB2, CLIC1, HMGB1, EZR, PDIA3

Column: pr5c00400_si_003.xlsx-comb_MRC5-Unnamed_18
Genes (118): PABPC1, HSPA5, RPS8, RPS17, RPL3, LIMA1, HNRNPK, PCBP2, CD44, RPL22, RDX, PPIB, RPL5, RPL18, MARCKS, CORO1C, YWHAZ, RPL27, CNN3, CFL1, ITGA6, FLNA, ICAM1, RPL12, RPS5, RPS16, RRAS2, RPL8, TLN1, CTNNA1, RPS10, PFN1, GNB2, RPL30, RPL23, RPL4, CALR, CNN1, EPHA2, RPS14, CAP1, LIMS1, DPP4, YES1, CTNNB1, RHOA, CPNE3, MCAM, RALA, RPS9, YWHAE, FLNC, SDCBP, RPS3A, ACTN3, MYH9, RPL7, P4HB, RAC2, RPL6, G3BP1, CLTC, NEXN, TNC, RPS11, EPB41L2, ANXA6, ZYX, RPL13A, RPLP1, NPM1, RRAS, ARPC1B, CSPG4, CDC42, PDIA3, ITGB1, ANXA5, RPS15, PPIA, RPL9, HSPA8, ITGA5, CAPN5, JUP, ACTN1, RPS18, RPS19, RPL10A, PLEC, SNAP23, RPLP2, ADAM10, RPL37A, RPS2, BSG, RPL19, MSN, RHOG, MMP14, RPS3, ANXA1, RPLP0, ARF6, VIM, RPL38, RPL7A, GNA13, RPS7, RPS4X, HMGA1, RAC1, FLNB, ACTN4, CAV1, EZR, CNN2, AHNAK

Column: pr5c00400_si_003.xlsx-comb_MRC5-Unnamed_19
Genes (12): GNAI1, GNAI2, GNAT2, GNAL, GNA13, GNAS, GNAI3, GNAO1, GNAQ, GNAT3, GNA11, GNAT1

Column: pr5c00400_si_003.xlsx-comb_MRC5-Unnamed_20
Genes (59): GNAO1, RAB3B, DRG1, SAR1B, EFTUD2, GNAT2, GNAI3, EHD1, RTCB, TUBA1A, GNAL, GNAI2, RRAS, TUBA3E, RAB14, SAR1A, RAB1B, ARF6, CDC42, ARF5, TUBA1C, GNAS, RHOG, EEF2, RHOJ, GNAI1, GTPBP4, RAB7A, RHOQ, RAB5A, TUBB, GNA13, RAB34, EIF2S3, RRAS2, GNAT3, RAC1, GNA11, RAB35, GNAQ, EEF1A1, RAB1A, RP2, RHOC, RAB5C, ANXA6, RAP1B, TUBA1B, GNAT1, RAP1A, EHD2, ARF4, RAC2, RAN, RAB2A, HSP90AA1, RHOA, RALA, EEFSEC

Column: pr5c00400_si_003.xlsx-comb_MRC5-Unnamed_21
Genes (52): RHOQ, RAB5A, ARF4, EFTUD2, EEFSEC, GNA11, RAB35, GNAI2, RALA, RAB1A, EIF2S3, GNB2, RAB7A, RRAS, EEF1A1, GNAT1, RAB2A, RAP1B, GNAI1, RAN, RAC2, RAB1B, GNB1, DRG1, GNAO1, GNAL, GNA13, ARF6, RAP1A, TUBB, GNAQ, SAR1A, GNAI3, RHOG, RHOA, RAB14, GNAT2, GNAT3, RHOJ, EEF2, RAC1, CDC42, ARF5, GNAS, RAB3B, RAB5C, RRAS2, RHOC, RAB34, GTPBP4, TUBA1B, SAR1B

Column: pr5c00400_si_003.xlsx-comb_MRC5-Unnamed_22
Genes (15): GNAQ, GNAI2, GNG12, GNB2, GNB1, GNAT2, GNAS, GNAI3, GNAL, GNAI1, GNA13, GNAO1, GNAT3, GNA11, GNAT1

Column: pr5c00400_si_003.xlsx-comb_MRC5-Unnamed_23
Genes (39): YWHAE, P4HB, ITGB1, HSPA5, ATP6V1B2, SLC2A1, MMP14, SLC1A5, RAB2A, YWHAZ, NAP1L1, CLTC, RPN1, RAB5C, ANXA11, HSP90AA1, RAB1A, TMED10, ATP1A1, GNA13, PRDX1, PPIB, CANX, RAN, CALU, ATP1B3, SEC22B, SLC3A2, SDCBP, HSPA8, RAB5A, SND1, RAC1, STOM, ANXA2, PDIA3, BSG, CTSD, ANXA6

Column: pr5c00400_si_003.xlsx-comb_MRC5-Unnamed_24
Genes (312): LRRC57, GLG1, NOMO1, TOMM40, RPS5, FAM120A, AGPS, KHDRBS1, PABPC1, IFI16, MFGE8, ANXA6, ADAR, YWHAE, COX4I1, DCAKD, VDAC3, SEC61A1, PARP1, FNDC3A, GNB2, CDC42, RAC1, GIGYF2, CAPRIN1, P4HA1, ATP2A2, RPL5, EIF3F, HNRNPUL2, STT3A, ABCC4, RPL24, RPL9, NOP56, RPS23, RPL19, SSR1, RPL18A, RAD50, CDC5L, RPS12, EIF2AK2, RPL8, FXR2, PSMC6, VPS45, GTF2I, GGCX, GNA13, RPS4Y1, RAP1B, NPM1, MATR3, RPS15A, ECI2, RPL13, DDX1, FLNA, DAD1, UFL1, DHCR7, HCFC1, PGK1, CPSF2, RAB35, MTA2, PTBP1, RPL7A, EIF2S1, FNDC3B, NAA15, BCL2L13, MT-CO2, PTDSS1, UTRN, RPL12, RBMX, RPS9, CSE1L, PRPF8, RPN1, XRCC5, TM9SF3, NONO, ABCF1, HNRNPC, SLC3A2, KIF2A, PSMC4, RPL18, HNRNPF, SMARCA4, LARP4B, EZR, RPS16, DHX9, ARF6, RPSA, HNRNPH1, EMC8, EIF5A, MYO18A, ITGB1, SNRNP200, EMC3, RPL36, ADD3, SLC25A3, HNRNPA1, CHID1, NUCLEOLIN, IMMT, CAPNS1, RPL13A, ENDOD1, ESYT1, STOM, STAU2, SDCBP, MVP, EIF3A, GORASP2, EHD2, RPS7, SPTAN1, MOGS, CLTC, LARP1, FADS2, EHD1, HSPA8, MTCH2, HMOX1, RPL10A, ATIC, RPL4, RPL10L, RSL1D1, ICAM1, FARSB, SLC2A1, SND1, HNRNPU, ARF4, DNAJC13, EIF3H, SLC1A5, MTHFD1L, SYNCRIP, CPSF6, CCDC47, RPL7, MGST1, CNN2, CAST, IKBIP, SEC63, BSG, LONP1, NCLN, RPS4X, RPL23, MMGT1, RPS8, ALYREF, RPL10, TXLNA, BAG6, RPS2, CANX, PRKDC, ASCC3, EMC1, STAU1, RPLP2, MTHFD1, EEF1A1, ATP2B4, LGALS3, VDAC1, PICALM, ENO1, RRBP1, EIF4A1, FUBP3, EIF3E, RPS14, GNAI3, AHNAK, RPL27, RRAS2, FADS1, GNAT1, SLC25A24, EEF1G, ABCF2, DDX21, EIF4A3, DPP4, CAV1, RAN, TNC, SLC12A2, RBM23, CLTA, PCBP2, PPIA, RPL29, COL6A1, MLEC, ANXA11, ATP1A1, CLPTM1L, GAPDH, CTNNB1, ATP13A1, CKAP4, ARL6IP5, TMED10, GPX8, RPS11, EFTUD2, MGST3, PGRMC2, PRKRA, GNAS, FLNB, PIGK, HNRNPL, FARSA, RPL11, DRG1, RPS18, TMED2, ADAM10, LMNB1, RCC2, DPM1, F3, SLC25A5, RPL30, CHMP2A, MDH2, CCDC134, CYB5B, RPS6, EIF3D, NFXL1, PSMB2, RPS19, RPS17, PA2G4, RPS27A, LRRC59, ELAVL1, SERBP1, RPS15, HSP90AA1, ALDOA, HNRNPA2B1, PFN1, ANXA2, GNB1, CLIC1, CLIC4, KTN1, PPIB, RECQL, ABCC1, EEF2, VDAC2, MYL6, RPN2, TM9SF2, CALU, NAP1L1, TMTC3, ANXA5, CLTCL1, KPNB1, RPL14, GOLIM4, PRPF19, RPL21, DDOST, RPS20, HNRNPK, MYH9, KHSRP, RPL6, RPS3, HSPD1, TRAM1, NUFIP2, PGRMC1, PCBP1, CFL1, RPS24, CALR, ATXN2L, RPS10, RPLP0, GTPBP4, HNRNPM, CYB5R3, ILF3, HSPA5, RPL27A, MIA3, GNAI2, SAMM50

Column: pr5c00400_si_003.xlsx-comb_MRC5-Unnamed_25
Genes (26): SDCBP, S100A10, VDAC1, DLG1, CTSD, ITGB1, TUBB, STOM, ICAM1, SMURF2, RFTN1, FAS, STOML2, AHNAK, RAP1B, LAMTOR1, TUBA1C, DPP4, SERPINH1, PGK1, RHOQ, CAV1, ANXA2, RAB5A, ATP2B4, ATP1A1

Column: pr5c00400_si_003.xlsx-comb_MRC5-Unnamed_26
Genes (31): PUM1, FXR2, DHX36, PABPC1, HNRNPU, RNPS1, YBX3, PUM2, HNRNPC, TARDBP, SERBP1, PABPC3, HNRNPA1, IGF2BP3, IGF2BP2, FUS, RSL1D1, CCT5, RBMS2, IGF2BP1, TAF15, LARP1, HNRNPR, HNRNPA2B1, RPL5, PABPC4, LARP4B, HNRNPA3, RPS7, ELAVL1, CIRBP

Column: pr5c00400_si_003.xlsx-comb_MRC5-Unnamed_27
Genes (61): PCBP2, EIF2A, RBM8A, EIF4A3, RPS3, EIF2S2, RBM42, TRA2B, STAU1, IGF2BP1, YTHDF3, HNRNPK, RPS2, RPL7, CAPRIN1, RBMX, STAU2, MYEF2, CALR, GRSF1, RBM25, EIF3A, PABPC1, MRPL12, CPSF6, G3BP2, KHSRP, PTBP1, HSP90AA1, RPL13A, DHX9, RBMXL2, PKM, HNRNPL, ELAVL1, KHDRBS1, HNRNPR, HDLBP, CSTF2, CHTOP, EIF4A1, SF3B1, ALYREF, PCBP1, TPR, CNBP, LSM14B, SRSF1, G3BP1, FUBP3, STRAP, DENR, ATXN2L, YTHDF2, THOC2, RPL24, FUBP1, RPS5, HNRNPA0, HNRNPM, HNRNPAB

Column: pr5c00400_si_003.xlsx-comb_MRC5-Unnamed_28
Genes (50): SF3B3, CRNKL1, ALYREF, DHX15, RBM22, SF3B4, SNW1, PRPF8, RBMXL2, SRSF3, PRPF19, SF3B1, HNRNPR, HNRNPA2B1, CDC5L, HNRNPU, IK, HNRNPF, HSPA8, HNRNPH3, HNRNPC, SF3A2, TRA2B, SNRPA, HNRNPA1, HNRNPH1, SMU1, RBM42, RBMX, MFAP1, PABPC1, PRPF38A, RNPS1, RALY, SF3A3, HTATSF1, RBM8A, SRSF1, HNRNPK, SF3B2, EIF4A3, SNRNP40, SF3A1, HNRNPM, HNRNPA3, SNRNP200, SYNCRIP, SRSF5, U2AF2, EFTUD2

Column: pr5c00400_si_003.xlsx-comb_MRC5-Unnamed_29
Genes (26): SMAD4, RRBP1, COL1A1, ALYREF, GTPBP4, DDX21, SFRP1, ADAR, EPHA2, CLTC, RSL1D1, COL6A1, HNRNPU, HNRNPC, SNRNP200, TNC, RBMX, IGFBP5, SND1, DNAJC13, RRAS2, SYNCRIP, CCDC47, UFL1, RPS15, DHX9

Column: pr5c00400_si_003.xlsx-comb_MRC5-Unnamed_30
Genes (208): ABCC4, CD44, RALA, AHNAK, DSG2, RHOG, MGST1, YWHAE, FADS2, SLC25A5, RRAS, RAC2, TMEM43, HSPA5, VAPA, MMP14, RPSA, CSPG4, EHD1, MYLK, ACTN4, GNAL, MARCKS, SLC1A5, LAMTOR1, RAB5A, MYOF, GNAI3, RP2, ZYX, RAB14, HSP90AA1, RHOA, CLTCL1, ITGA6, SURF4, SRPK1, UBC, EPB41L2, PICALM, RPS3, STAU1, ANXA4, CSDE1, FAM120A, GNAT3, CAV1, F3, RDX, ATP6V1B2, CAP1, VAPB, SUMO1, CLIC4, METAP2, EZR, MLEC, SPARC, LIN7C, VIM, ITGA5, RRAS2, DNAJC13, VDAC1, GNB1, PHB2, RAB5C, GNG12, NUMA1, PDAP1, UBA52, ACTN3, ATP1A1, CHMP2A, PIEZO1, BASP1, HSPA8, WDR1, CTNNB1, CTNNA1, STOML2, NMT1, SLC12A2, VAMP5, SCRIB, TDP1, HNRNPF, RTN4, HINT1, FLNC, GNAT2, DLG1, YES1, ADRM1, SFRP1, EWSR1, HDLBP, EPB41L3, EPHA2, UCHL1, RAB7A, ARF6, DNAJB4, GNAT1, ITGB1, MYH9, STEAP3, RHOJ, CKAP4, TM9SF2, SPTAN1, PGRMC1, MSN, GAPDH, GNA11, GNA13, GNAQ, S100A6, SDCBP, FLNB, LMAN2, EEF2, MORF4L2, TUBA1A, MCAM, PLEC, ASPH, PRDX3, CHMP1A, SPTBN1, RFTN1, ANXA1, HSPD1, ATIC, BSG, STAU2, UBB, TLN1, SLC25A3, SLC25A11, ADD3, TBC1D10A, GNAI1, GLG1, MMGT1, RHOQ, RTN3, BCAM, SMURF2, JUP, CLTA, FAS, CTSZ, CAPNS1, RHOC, RAC1, ICAM1, FLNA, LIMS1, QRICH1, DDOST, KTN1, UTRN, ADAM10, CEMIP, CALD1, TMED10, LIMA1, DPP4, EHD2, ENO1, CPNE3, ACTN1, EEF1A1, RCC2, ARF4, CDCP1, SNAP23, CDC42, GNAO1, ARF5, GNB2, NEXN, SLC2A1, CLIC1, ANXA2, STOM, RPS27A, MAP1B, FABP5, ABCC1, SGCD, XRCC5, AHNAK2, SLC3A2, CLTC, ARL6IP5, ATP1B3, MARCKSL1, LGALS3, RAP1B, GNAI2, ATP2A2, RAB3B, RAP1A, ATP2B4, PRKCA, CPNE7

Column: pr5c00400_si_003.xlsx-comb_MRC5-Unnamed_31
Genes (21): RPS21, NUFIP2, LARP1, RPL11, RPL30, RPL24, RPL19, RPS28, RPL18A, DHX9, RPL36, RPL38, RPL7A, RPS23, EIF3H, RPL6, LARP4B, RPL18, RPL10A, BTF3, RPL8

Column: pr5c00400_si_003.xlsx-comb_MRC5-Unnamed_32
Genes (11): CSDE1, HNRNPU, YBX3, DHX9, HNRNPD, CNBP, IGF2BP1, SYNCRIP, PKM, PABPC1, DHX36

Column: pr5c00400_si_003.xlsx-comb_MRC5-Unnamed_33
Genes (30): PHB2, RPL14, HNRNPD, PCBP2, FXR2, RPS14, RPL30, RPS18, RPS19, RPL8, RPL12, SCRIB, SPTBN1, PCBP1, ATP1A1, RTN4, DBN1, RPLP0, RTN3, RPL6, MAP1B, EIF3A, RPS25, RPL7, EIF3E, ADAM10, FABP5, RPL38, RPS3, ADD3

Column: pr5c00400_si_003.xlsx-comb_MRC5-Unnamed_34
Genes (61): HNRNPA1, PABPC4, PABPC3, NPM1, RPS8, G3BP1, PABPC1, HNRNPA0, RPS3A, MVP, HNRNPR, ELAVL1, RPLP0, HNRNPA2B1, ACTN4, PUF60, RPS9, RPL13A, DHX9, RPL5, CPSF6, HNRNPU, RPS3, HNRNPAB, GRSF1, EEF2, NUCLEOLIN, HNRNPH3, RPS7, RPL4, PCBP2, PABPN1, RPS6, IGF2BP1, RBMX, RPS4X, HSPA8, LSM14B, RPL27, SLIRP, PCBP1, GAPDH, SYNCRIP, RPL22L1, XRCC5, HNRNPH1, PA2G4, HNRNPF, HNRNPL, RPS5, RBMS2, HNRNPK, RPL7, DDX1, RPL22, G3BP2, VIM, ILF3, HNRNPD, EEFSEC, HNRNPA3

Column: pr5c00400_si_003.xlsx-comb_MRC5-Unnamed_35
Genes (24): RPS23, RPL9, RPL15, RPL13A, RPS5, RPL10L, RRBP1, RPS3, EIF2AK2, RPS7, RPS25, RSL24D1, RPS9, RPL27, APEX1, RPS4X, RPL22L1, RPS19, RPS11, RPS10, FUBP3, RPS18, RPL23, RPS17

Column: pr5c00400_si_003.xlsx-comb_MRC5-Unnamed_36
Genes (25): EIF5A2, NCLN, RPSA, BAG6, NOMO1, HABP4, EIF2A, SBDS, NOMO3, PELO, LETM1, EIF5A, STAU2, NAA15, SERBP1, CCDC47, YTHDF3, SEC61A1, EEF2, EIF2S1, DNAJC2, EIF5AL1, EIF3C, NOMO2, HSPA5

Column: pr5c00400_si_003.xlsx-comb_MRC5-Unnamed_37
Genes (352): CSTF2, TCP1, MYO18A, RSL1D1, TARDBP, ZNF207, CSTF1, KTN1, RPL18A, SMARCA4, HNRNPDL, HABP4, YTHDF3, PUM2, RPL3, RCC2, STAU2, PTBP1, RTN4, RPL10A, PELP1, FSCN1, DDX1, FARSA, SERBP1, RBM8A, RPS28, ASCC3, HNRNPA2B1, SRPK1, TBL2, MTDH, CDC5L, SNRNP200, SNRPA, RPL23A, PRPF8, USP10, LARP4B, CCDC47, HNRNPA1, LGALS1, CRNKL1, MYH9, TPT1, EIF5A, RPL7A, STRAP, RPS5, YWHAZ, TRA2B, SFPQ, RPS6, MAP4, HNRNPA3, ILF3, SBDS, EIF2AK2, CCAR1, GRSF1, THRAP3, PSMD4, FXR2, PRKDC, EDF1, FLNA, RPL19, FKBP3, IGF2BP1, CAST, PABPN1, HNRNPM, PDIA3, RPLP0, FARSB, SERPINH1, HTATSF1, BTF3, RPL5, TRIM28, G3BP1, RPS15A, CCAR2, RAN, RPS27A, EIF4A2, FNDC3B, APEX1, DHX15, CAPRIN1, SRSF3, CALR, THOC6, EIF3CL, EEF1A1, NPM1, EIF3A, CHLSN, PDCD11, DNTTIP2, RPS20, METAP2, ERI3, PUF60, HMGN2, P4HB, RPS10, PLEC, CSDE1, HSPA8, HSPD1, RPS25, RPL27, RPL13A, RPS3A, HNRNPU, CLTC, NONO, WDR33, MOV10, EWSR1, RPL36, HNRNPL, RPL24, EIF3E, GTPBP4, SLC25A5, UBTF, HSP90AA1, RPS24, RBM23, HNRNPAB, EZR, PHF6, PPIA, NOP16, CPSF2, EIF3C, IMMT, ELAVL1, PCBP1, SAFB, VCP, RRBP1, CIRBP, EIF3I, RPS9, SF3B4, RPL22L1, LRRC59, CHTOP, RPS7, ZYX, PABPC4, IGF2BP2, IGF2BP3, SAFB2, SRSF5, SRP14, EFTUD2, HDLBP, RBM22, ALYREF, ACTN4, HNRNPH1, RPS17, UBC, NAP1L1, SF3A2, RPS8, NAA15, RPS14, UBAP2L, PRDX1, RPL37A, DNAJC2, SPATS2L, RPS27L, HNRNPD, RPL14, MRPS5, TAF15, RPN1, RPS4Y1, RBBP7, SF3B2, RPL7, RPL29, UPF1, RBM17, APOBEC3C, HNRNPH3, DHX29, RPL13, ZNF579, ABCF1, FUBP1, RPS4X, RPL9, SND1, RPSA, TCOF1, DHX9, RPL15, RBM25, RBMS2, STAU1, RPL10, TIMM50, EIF2S1, SF3A3, AGFG1, PFN1, ANXA2, PPIB, RBM39, GLRX3, HNRNPF, TRIM25, SYNCRIP, RPL38, SON, ZC3H7A, KPNB1, PARP1, ENO1, ASCC1, ZC3HAV1, TPR, PABPC1, RPS15, RBM3, RPL4, SF3A1, DNAJC17, SNW1, CPSF6, FTSJ3, RPL23, SPTBN1, RTCB, RAVER1, CPNE3, GIGYF2, RPS11, MYEF2, XRCC5, RPL30, PCBP2, NCOA5, PRKRA, SEC63, DDX21, DEK, KHDRBS1, EEF2, MRPS28, SARNP, CANX, SNRNP40, RPL17, FLNB, TSLIG3B, RPS16, YTHDF2, RPS18, RPL22, FAM120A, SRP9, CKAP4, EIF4A1, HMGB1, HNRNPR, EIF5A2, PA2G4, SLC3A2, SLC25A11, DHX36, PDAP1, NOP56, HMGB3, RPL12, RPS2, RPL27A, EIF3B, EIF3H, PUM1, THOC1, SLIRP, ATXN2L, EIF4A3, KHSRP, RDX, SF3B1, HNRNPA0, EIF3D, MFAP1, RNPS1, UBA1, NUCLEOLIN, LARP1, ADAR, MDH2, RPL11, YWHAE, SUPT6H, AHNAK, SUMO1, LSM14B, HNRNPC, RPF2, TOP1, RTCA, G3BP2, FNDC3A, RBM42, FUBP3, HMGA1, PKM, EIF5AL1, RPL8, ALDOA, HNRNPUL2, ANXA11, MRPL12, PRPF38A, RPS12, RPL18, U2AF2, TNPO1, RPL6, IFI16, SRSF1, YBX3, EIF2S2, RPS19, LGALS3, RPS21, RALY, ZC3H15, RPS3, MATR3, CTNNA1, NUFIP2, SPATS2, RBMX, RPL21, RPS23, CNBP, FUS, HNRNPK, DCN

Column: pr5c00400_si_003.xlsx-comb_MRC5-Unnamed_38
Genes (20): ANXA5, DLG1, CORO1C, ATP1A1, ITGB1, FLNC, AHNAK2, ANXA6, PLEC, SGCD, ANXA2, ANXA1, SLC2A1, CAV1, COL6A1, COL6A2, BSG, UTRN, COL6A3, AHNAK

Column: pr5c00400_si_003.xlsx-comb_MRC5-Unnamed_39
Genes (70): RPL9, RPS4Y1, RPL18A, UBA52, RPL12, RPS28, RPS24, RPS20, RPS4X, RPL37A, RPS5, RPS10, RPL29, RPL11, RPL27A, RPS17, RPL5, RPS25, RPL23, RPS15A, RPSA, RPL30, RPS19, RPL13, RPS3, RPLP2, RPLP1, RPL4, RPL36, RSL24D1, RPS7, RPL6, RPS16, RPS23, RPL18, RPL22, MRPL12, RPL8, RPL13A, RPS8, RPS12, RPS27A, RPS27L, RPS14, RPL27, RPS18, RPL10A, RPL7, RPL10, RPL14, RPL38, RPLP0, MRPS5, RPS3A, RPS2, RPL17, RPL15, RPS15, RPL7A, RPL24, RPL10L, RPL3, RPS6, RPL19, RPS21, RPL23A, RPL22L1, RPS9, RPS11, RPL21

Column: pr5c00400_si_003.xlsx-comb_MRC5-Unnamed_40
Genes (48): RPS7, RPS17, RPS27A, GNAQ, RPS9, RPL37A, GNB1, CAPN5, RPS28, HNRNPA0, YBX3, VDAC1, RPS23, HNRNPF, SLC3A2, EIF3B, RPL24, CTNNB1, RPS20, FABP5, HNRNPM, EIF2S1, UBA52, CORO1C, GNAI2, RPL23, RPS11, MAP1B, RPS3A, GNA11, RPS16, CAPRIN1, EIF3I, RPL13A, RPS15A, RPL27, LIN7C, EEF2, EIF3F, PGRMC1, HNRNPUL2, RPL19, RPL13, EIF2S2, EIF3D, RPS21, MAP1A, RPL7A

Column: pr5c00400_si_003.xlsx-comb_MRC5-Unnamed_41
Genes (75): RPL23A, RPL10L, RPS3, MRPS5, RPL10A, RPLP0, RPS2, ABCF1, RPL13A, RPL37A, RPL9, RPS17, RPL24, RPL18, FARSB, IGF2BP3, RPS21, RPS27L, RPL19, RPS6, RPS4X, RPL6, RPS27A, RPS9, RPS11, RPL12, RPL29, RPL10, RPL4, RPL27, RPS14, RPS15, RPS8, RPL8, RPL38, RPL18A, RPL17, PABPC4, RPL27A, RPS18, RPS28, RPL7A, RPS20, RPS19, RPS3A, RPS25, MRPL12, RSL24D1, RPLP1, RPS5, RPS16, RPL7, RPL21, RPS10, RPS12, RRBP1, RPSA, RPS23, RPS7, RPL5, RPS4Y1, RPL36, RPL11, RPL13, RPL30, RPL15, RPS24, EEF1A1, RPLP2, RPL3, RPS15A, RPL22, RPL14, EIF2AK2, RPL23

Column: pr5c00400_si_003.xlsx-comb_MRC5-Unnamed_42
Genes (28): ANXA2, ANXA1, RPS27A, GAPDH, GIGYF2, MYL6, PICALM, UBB, YWHAZ, UBC, PKM, RAB3B, CFL1, RAB34, CLIC1, BASP1, STOM, DYNC1I2, EZR, TUBA1C, RHOA, VAPA, MSN, PPIA, GNB2, UBA52, CORO1C, AHNAK

Column: pr5c00400_si_004.pdf-22-EIF1AX
Genes (5): EIF5, EIF4G3, EIF4E, EIF2A, EIF3A
